Paper: PMC11134176
Source: Rummagene, which extracts columns of genes from supplementary tables. Genes are given as human symbols even where the study used another organism, and not in the table's order.

Column: fphar-15-1380613.nxml-TABLE_1-Treatment
Genes (50): ABCB1, ABCC3, ADRA2A, ARRB2, ATM, BLMH, CHRNA5, CNR1, CRYBG2, CYP1B1, CYP2B6, CYP2C19, CYP3A4, CYP3A5, DRD2, GCH1, HINT1, HRH1, HTR1A, HTR2A, HTR2C, HTR3A, HTR3B, HTR3C, HTR3D, HTR3E, HTR4, IL1A, MACROD2, MTHFR, MTRR, NFKB1, OPRD1, OPRK1, OPRM1, POM121L2, RHBDF2, SLC22A1, SLC6A4, STAT6, SULT1A1, TACR1, TAOK3, TGFB1, TNF, TRPA1, TRPV1, UGT2B15, UGT2B17, UGT2B7

Column: fphar-15-1380613.nxml-TABLE_4-Mapped_gene
Genes (6): ADORA1, EFR3A, HNMT, PTGIR, SLC6A4, UGT1A10
